Paper: PMC12898604
Gene lists read by software from the paper's tables and supplementary files (Rummagene). Names were converted to human gene symbols, whatever the organism studied; row order is not kept.

Column: ijms-27-01394.nxml-Table_1-AK_vs_BD
Genes (10): COL6A1, ITGA6, ITGA2, ITGB1, ITGAV, ITGA3, COL6A2, ITGB4, LAMC1, ITGB5

Column: ijms-27-01394.nxml-Table_1-AK_vs_cSCC
Genes (6): ITGB5, COL6A1, ITGA2, ITGA3, COL6A2, ITGB4

Column: ijms-27-01394.nxml-Table_1-BD_vs_cSCC
Genes (10): CD44, ITGB5, LAMA3, FN1, ITGA2, ITGA5, ITGB8, ITGB1, HSPG2, ITGA3

Column: ijms-27-01394.nxml-Table_1-Unnamed_4
Genes (9): CD44, ITGB1, ITGA2, LAMA3, ITGA5, ITGB5, FN1, ITGA3, ITGB8

Column: ijms-27-01394.nxml-Table_1-Unnamed_5
Genes (10): LAMA3, SDC1, CD44, DCN, ITGA6, FN1, LAMC1, LAMC2, ITGB1, LAMB1

Column: ijms-27-01394.nxml-Table_1-Unnamed_6
Genes (7): CD44, SDC1, ITGB1, LAMA3, LAMC2, LAMB1, ITGA6
